Paper: PMC11751189
Source: Rummagene, which extracts columns of genes from supplementary tables. Genes are given as human symbols even where the study used another organism, and not in the table's order.

Column: 42003_2025_7548_MOESM3_ESM.xlsx-Table_S5-Supplementary_Table_5_Enzyme_ligase_activity_analysis_by_JUMPsem
Genes (161): CNOT4 DCAF11 RAD18 SYVN1 RNF152 FBXO45 UBR5 RBCK1 MPG BRCA1 TRAF7 FBXL5 HECW2 RNF216 MIB2 PELI3 FBXO4 RNF125 TRAF6 ANAPC11 TRIM28 BIRC2 BRAP UHRF1 FBXO7 ZNRF1 TRIM31 TRIM39 TRIM59 FBXL19 TRIM21 DDB2 RNF126 KLHL12 FBXW8 FBXO11 SAG TRIM24 DCAF1 CHFR TOPORS FBXO22 MARCHF8 RNF34 FBXO9 DTL FBXL2 AMFR MARCHF9 TRIM11 RNF185 RNF8 TRAF4 RCHY1 PPARG TRAF2 MIB1 MUL1 BMI1 MARCHF6 CBLL1 PRPF19 CCNF TRIM25 PJA2 DTX3 TRIM52 PRKN FBXO8 HECW1 RNF168 HECTD3 DTX3L TRIM7 RNF5 KEAP1 TRIM27 TNFAIP1 TRIM56 TRIM32 PELI1 RNF111 HERC5 MKRN1 MAP3K1 MARCHF2 RNF26 FBXO32 RFFL CGRRF1 WWP1 ASB9 BIRC3 UBE3C RNF31 TRIM13 TRIM65 FBXO2 RNF123 TRAF3 UCHL1 TRIM41 XIAP RBX1 FBXL17 UBE4B FBXO15 RNF38 KLHL20 FBXL15 GAN RNF115 HERC1 FBXO21 TRIM63 RNF138 RNF2 SMURF2 PJA1 BARD1 RNF41 FBXO31 HERC2 TRIM47 HACE1 MKRN2 SOCS5 TRIP12 RNF146 TRIM23 MID1 MARCHF1 TANK ASB2 FBXO6 MARCHF5 CBLB SOCS1 TRIM37 LRSAM1 SH3RF1 RNF220 LNX1 RNF144B PRC1 RNF128 FBXW11 WWP2 RLIM MDM4 TOM1 UHRF2 NHLRC1 COP1 CDC20 DET1 CBL RNF19A FBXW5 SIAH1 RNF4
